Paper: PMC8785455
Source: Rummagene, which extracts columns of genes from supplementary tables. Genes are given as human symbols even where the study used another organism, and not in the table's order.

Column: 12711_2022_Article_695.nxml--Average_fraction_per_breed
Caption: tabulated and compared within and among the 226 individuals from the 11 populations (Table **4**)  Selection of the eight genes potentially related to domestication and/or selection from the 1220 genes found in ROH islands in at least one of the 11 caprine populations investigatedGeneRUNX3LEPRLCORLSTC1TSHRASIPSLC9A3MUC6
Genes (8): ASIP, LCORL, LEPR, MUC6, RUNX3, SLC9A3, STC1, TSHR

Column: 12711_2022_695_MOESM1_ESM.xlsx-Table_S3-Unnamed_1
Caption: This study is based on data from 2**1**  Additional file 1: Table S1. Accession numbers of the sequenced goats in this study. Information on 226 goats from different breeds and ENA accessions for the sequence data. Table S2. 344 ROH islands observed in the 11 caprine populations investigated. Chromosomes and end positions of 1-Mb windows harbouring ROH-regions are provided. Breeds with a ROH-proportion exceeding 80% in this 1-Mb window are indicated with 1. The table on the right gives a summary over the 29 autosomes and the number of ROH islands. Table S3. List of the 1220 annotated genes in the regions of ROH islands. For each gene, the chromosome number, the start- and end position, the number of SNVs are given within a gene and that is part of the ROH (X), and also the average proportion of individuals of each population that has the X-SNPs in an ROH. The rows with the eight genes selected for Table 3 are marked in grey. Table S4. Information and the 226 individual genotypes for the two protein coding variants in the STC1 and TSHR genes. Table S5. Frequencies of the reference alleles at the two coding variants in STC1 and TSHR in samples from the 1372 individual sequences collected by the The VarGoats Consortium different origins
Genes (1007): AAMDC, ABCG2, ABCG4, ABHD1, ABHD15, ABLIM2, ACAD9, ACADVL, ACBD7, ACD, ACOX3, ACSBG2, ACSF3, ACSS2, ACTRT2, ADAM10, ADAMTS13, ADAMTS6, ADAMTSL2, ADAMTSL5, ADD1, ADGRA1, ADGRL2, ADGRL3, ADK, ADORA2B, ADSS1, AFG1L, AFG2A, AFG2B, AGRP, AGXT, AHCY, AHRR, ALAS1, ALDH1A2, ALG10, ALG5, ALKBH1, ALPK1, ALYREF, AMDHD2, AMFR, AMH, AMIGO3, AMMECR1L, AMPD1, ANAPC11, ANKFY1, ANKRD11, ANKRD13B, ANO7, ANO9, AP1AR, AP2A2, AP3D1, AP3M1, APEH, APOOL, APTX, AQP3, AQP7, AQP9, ARC, AREL1, ARF3, ARFGAP1, ARHGAP11A, ARHGEF10, ARHGEF16, ARHGEF17, ARID3A, ARIH2, ARL1, ARL2, ARL6IP5, ARPP19, ART1, ASAP3, ASGR1, ASIC4, ASIP, ATF4, ATF7, ATOSA, ATP11B, ATP2A1, ATP6V0C, ATP6V0D1, ATP6V1E1, ATP6V1H, ATP9B, ATR, ATRAID, ATXN2L, AVP, AXL, AZI2, AZU1, B3GNT9, B4GALT1, BABAM2, BAG1, BAG4, BAHCC1, BARX2, BCAS2, BCL2L13, BEST1, BHLHE23, BICDL1, BID, BMPR2, BOP1, BPIFB3, BPIFB4, BPIFB6, BRCA1, BRD1, BRD10, BRD3, BRSK2, BSG, BSN, C2CD2L, CACFD1, CACNA1S, CACNA2D2, CAD, CADM2, CAMTA1, CAPN11, CARMIL2, CARNS1, CASP6, CBARP, CBFA2T2, CBFA2T3, CBX5, CCDC17, CCDC187, CCDC27, CCDC28A, CCDC71, CCDC85A, CCDC87, CCDC88A, CCNF, CCS, CD19, CD84, CDC25A, CDC25C, CDC34, CDC7, CDH15, CDIP1, CDK10, CDK17, CDT1, CELSR1, CENPP, CENPT, CEP162, CFAP221, CFAP36, CFAP46, CFAP54, CFAP99, CFD, CHAF1A, CHD1, CHEK2, CHMP1A, CHMP5, CHPF, CHST13, CIAO3, CIRBP, CLASP1, CLCF1, CLCN7, CLDN7, CLIC4, CLTA, CLYBL, CMIP, CNGA3, CNOT12, CNTLN, COL20A1, COL9A3, COPZ1, CORO1B, CORO6, CPAP, CPEB2, CPLX1, CPM, CPNE1, CPNE7, CRB2, CROCC2, CSAD, CSDE1, CSRP1, CTBP1, CTBP2, CTCF, CTDNEP1, CTDSPL2, CTU2, CUX1, DBH, DCAF1, DCAF12, DCUN1D1, DCUN1D3, DCUN1D4, DDHD2, DDRGK1, DDX4, DDX6, DDX60, DEAF1, DENND1A, DENND2C, DENND3, DEPDC1, DEPDC1B, DIDO1, DIP2C, DLG4, DLK1, DLL1, DMRTB1, DNAAF5, DNAJA1, DNAJA3, DNAJC1, DNAJC11, DNAJC5, DNAJC5G, DNASE1L2, DNMT3A, DOCK2, DOK7, DOT1L, DPAGT1, DPEP1, DPH1, DPYD, DUSP8, DVL2, E2F2, E2F4, E4F1, ECI1, ECM2, ECT2L, EDC4, EDN3, EEFSEC, EFEMP1, EFNA2, EHBP1, EIF2S2, EIF4B, EIF5B, ELF3, ELMO3, ELP5, EMID1, EML5, ENKD1, ENTR1, EOGT, EPB41L5, EPHA5, EPN2, EPS8L2, ERC1, ERC2, ERCC1, EWSR1, EXD3, EXOC3, EXOC3L1, FAABTP, FAAP20, FADS3, FAM120B, FAM163B, FAM193A, FAM20C, FAM53C, FANCA, FANCI, FASTKD5, FBLN7, FBXL16, FBXL8, FCF1, FGF1, FGF22, FGFR1, FHOD1, FLRT1, FOSB, FOSL2, FOXC1, FOXO3, FPGT, FRMD4A, FRS3, FSCN1, FSD1, FSTL3, FTH1, GABARAP, GABBR2, GALNS, GANC, GARNL3, GATA2, GATM, GCN1, GET4, GFOD2, GGT7, GID8, GIT1, GJA3, GLIS1, GLIS2, GLYCTK, GMDS, GMPPB, GNAO1, GNE, GNG7, GOLM2, GPBP1L1, GPER1, GPR152, GPR158, GPR180, GPR84, GPX1, GRAP, GRID2, GRIN1, GRK4, GRM2, GSE1, GSTZ1, GTF2A1, GTF3C6, GTSE1, GZMM, HAT1, HAUS3, HCN2, HDLBP, HERC6, HGH1, HHIP, HIC1, HINFP, HMBS, HMOX2, HMX1, HNRNPA1, HSD11B2, HSF1, HSPA12B, HTT, HYAL1, HYAL3, HYOU1, IARS1, IFITM5, IFRD2, IFT140, IGF2, IGF2BP3, IGFBP6, IGFN1, IHO1, IL17C, IL18BP, IL31RA, IL34, INHA, INPP5A, INTS4, IP6K1, IPO9, IPPK, IQCE, IQSEC1, IRX4, ITCH, ITPA, JAML, JPH3, KBTBD11, KCNJ12, KCNQ2, KHDRBS2, KIRREL3, KIZ, KLHDC1, KLHDC2, KLHDC4, KLHDC8B, KLHL21, KLHL27, KLRG2, KNCN, KNDC1, KPNB1, KREMEN1, KTN1, LAMA3, LAPTM4A, LARP7, LATS2, LCAT, LCORL, LEPR, LETM2, LHFPL4, LKAAEAR1, LMF1, LMOD1, LPCAT1, LRG1, LRPAP1, LRRC36, LRRC56, LRRC66, LRRC72, LRRIQ3, LRSAM1, LSM1, LSM14B, LYPLA1, LYRM1, LZTS3, MACROD1, MAD1L1, MADCAM1, MAEA, MAP2K3, MAP3K12, MAPK15, MAPKAPK5, MAST2, MATCAP1, MATN3, MCCC1, MCRIP2, MCUB, MDM2, MED16, MED20, MEFV, MEIG1, METAP1D, MGAT3, MGRN1, MICAL3, MICU2, MIEF1, MINDY2, MISP, MKNK1, MLLT10, MLST8, MMEL1, MNAT1, MOB2, MOB3C, MORN1, MPHOSPH8, MPND, MPRIP, MPZL2, MPZL3, MROH1, MROH5, MRPL15, MRPL23, MRPL36, MRPL57, MRTFB, MSRB3, MTG2, MTSS2, MUC6, MVD, MXD4, MXI1, MYMK, MYO18B, MYOM2, MYT1, MYT1L, NAA40, NAALADL1, NASP, NAV1, NBEA, NBR1, NCOA1, NCOA6, NCOR1, NDOR1, NDRG4, NDUFAF2, NDUFS6, NEB, NEDD1, NELFA, NEMF, NEUROG2, NFAM1, NFATC1, NFATC2IP, NFE2, NFS1, NFX1, NHSL1, NIBAN2, NIFK, NKD2, NKX2-4, NLRP14, NMNAT1, NMRAL1, NMT2, NOL3, NOL6, NOL8, NOL9, NOP14, NOTCH1, NPEPPS, NPFF, NPTX1, NRAS, NRG2, NRN1L, NSD2, NSD3, NTSR1, NUDT21, NUMA1, NUP98, NUTF2, OBSL1, OGFOD1, OGFR, OGN, OLAH, OLFM1, OMD, OPA1, OPA3, OPRL1, ORMDL1, OSGEPL1, OTUB1, OVCA2, P2RX3, P2RY2, P2RY6, PALLD, PALM, PAM16, PANK4, PARD6A, PARP4, PASK, PCBP2, PCSK4, PDCD2, PDGFA, PDPK1, PEMT, PER3, PEX10, PEX14, PGAP2, PGC, PHF11, PHF13, PHF23, PHLDB1, PHLPP1, PHRF1, PIDD1, PIEZO1, PIGL, PKIA, PLA2G4F, PLCB1, PLCH2, PLEKHG5, PLEKHJ1, PLIN4, PLIN5, PLK5, PLPP3, PLPP5, PMPCA, PMS1, PNPLA2, PNPLA7, PNPT1, POLG, POLN, POLR1G, POLR2E, POLRMT, POT1, PPL, PPM1K, PPM1M, PPM1N, PPP1R13L, PPP1R7, PPP2CA, PPP4R1, PPP4R3B, PPP6R2, PRDM16, PRDM2, PREB, PRICKLE4, PRKAA2, PRKAR1B, PRKCA, PRKCZ, PRKDC, PRMT9, PRORP, PROX2, PRPF6, PRR30, PRSS57, PRTN3, PRXL2B, PSD2, PSKH1, PSMA6, PSMA7, PSMB1, PSMB10, PSPC1, PTDSS2, PTH2R, PTP4A3, PTPN1, PTPN4, PUM2, PXDN, QRICH1, R3HDM4, RAB11FIP3, RAB21, RAB35, RAB3IL1, RAB40C, RABEP2, RAD52, RAD54L2, RAD9A, RAI1, RALB, RALBP1, RALY, RANBP10, RANBP6, RASSF1, RBM39, RBM4, RBP7, REEP6, RER1, REV1, REV3L, REXO4, RFX2, RGMB, RGS12, RGS19, RGS20, RGS6, RHBDD3, RHOA, RHOB, RHOG, RHOH, RIBC2, RIF1, RIPOR1, RIPOR3, RND2, RNF121, RNF123, RNF126, RNF216, RNF4, RNH1, RNPEP, ROMO1, RPE65, RPF2, RPL12, RPL13, RPP38, RPS19BP1, RPS29, RPS6KB2, RPTOR, RREB1, RRM1, RSF1, RTN1, RTN2, RTN4RL1, RUNX3, RUVBL1, SAC3D1, SACK1G, SAMD10, SAMD15, SAP18, SARDH, SBNO2, SCN2B, SCT, SDC1, SEC16A, SEMA6B, SERINC1, SESN1, SETD5, SETDB2, SF3A2, SGCB, SGPP2, SH2B1, SH3BP2, SH3GL1, SHARPIN, SHD, SIGLEC1, SIKE1, SIRAL2, SKA3, SKI, SKIDA1, SKP1, SLAMF1, SLBP, SLC12A4, SLC12A7, SLC16A10, SLC17A9, SLC29A1, SLC2A4, SLC2A6, SLC2A8, SLC30A3, SLC30A4, SLC35E3, SLC45A4, SLC4A11, SLC4A3, SLC5A10, SLC5A6, SLC6A3, SLC9A3, SLIRP, SMC1B, SMG6, SMNDC1, SMU1, SNAI3, SNAPC4, SNED1, SNW1, SNX15, SOAT2, SOX17, SOX8, SPATA18, SPDL1, SPEF1, SPESP1, SPG7, SPIC, SPIDR, SPINK4, SPIRE2, SPNS3, SPRYD3, SPTBN2, SPTLC2, SRD5A2, SREBF2, SS18L1, SSH2, SSRP1, STAP2, STARD13, STC1, STIM1, STK11, STK11IP, STK3, STKLD1, STMND1, STON2, SUN1, SUPT3H, SUV39H2, SYCP1, SYT4, TAB1, TAFA5, TAOK1, TAS1R1, TBC1D24, TBKBP1, TBP, TBX21, TCEA1, TCEA2, TCEA3, TCF23, TCF25, TCF7, TCFL5, TELO2, TEX22, TEX264, TFAP4, TFEB, TGDS, THADA, THAP11, THAP2, THAP3, THUMPD3, TIFA, TLE3, TLR3, TLR9, TMED8, TMEM106A, TMEM115, TMEM116, TMEM134, TMEM167A, TMEM18, TMEM184C, TMEM185B, TMEM198, TMEM204, TMEM208, TMEM259, TMEM63B, TMEM69, TMEM87A, TMEM87B, TMEM9, TMIGD2, TNFRSF13B, TNFRSF25, TNIP2, TNRC18, TNRC6B, TNS2, TOMM6, TP53I13, TP73, TPD52L2, TPO, TPPP3, TPRG1L, TRA2A, TRADD, TRAF7, TRAPPC2L, TRAPPC8, TRAPPC9, TREH, TRIM33, TRIM54, TRMT44, TRMU, TSHB, TSHR, TSN, TSNARE1, TSNAXIP1, TSPAN2, TTC28, TTC32, TTC38, TUBA8, TUBGCP6, TUFM, TUSC2, TWF2, TXNDC9, TXNRD3, UACA, UAP1L1, UBA3, UBAC2, UBALD1, UBAP2, UBE2G1, UBE2K, UBE2R2, UBN1, UBOX5, UBXN6, UNCX, UNKL, UROC1, USP19, USP22, USP24, USP4, USP49, UTP20, UTS2, UVSSA, VAC14, VAMP3, VASP, VAT1, VAV2, VPS11, VPS13C, VPS39, VPS9D1, VWA3B, WDR18, WDR35, WDR82, WDR97, WNT1, WNT10B, WNT7B, WRAP73, XDH, XPO4, XRCC4, XRN1, XRN2, YBX2, YJU2, YLPM1, YTHDF1, ZBTB16, ZBTB46, ZBTB48, ZC2HC1A, ZC3H14, ZC3H18, ZC3H3, ZC3H8, ZDHHC1, ZDHHC20, ZFAND2A, ZFC3H1, ZFPM1, ZFPM2, ZFYVE28, ZGRF1, ZHX3, ZMYM2, ZMYM5, ZMYND10, ZMYND11, ZNF276, ZNF280D, ZNF385A, ZNF423, ZNF469, ZNF582, ZNF583, ZNF644, ZNF667, ZNF79, ZNF831, ZRANB1, ZSWIM7, ZXDC, ZZEF1
